Paper: PMC4438949
Gene lists read by software from the paper's tables and supplementary files (Rummagene). Names were converted to human gene symbols, whatever the organism studied; row order is not kept.

Column: mmr-12-01-0981.nxml--Symbol
Caption: (Fig. 3). Genes with degrees ≥9 in the transcriptional regulatory network are listed in **Table III**  Nine genes with degrees ≥9 in the constructed transcriptional regulatory networkRELAUSF1SP1FOSL1CDKN1AUSF2ELK1JUNDRARA
Genes (9): CDKN1A, ELK1, FOSL1, JUND, RARA, RELA, SP1, USF1, USF2
